Paper: PMC13677859
Source: Rummagene, which extracts columns of genes from supplementary tables. Genes are given as human symbols even where the study used another organism, and not in the table's order.

Column: DataSheet2.pdf-0-Antibody
Genes (10): HSPA9, CLPP, DDIT3, AMBRA1, FIS1, BAX, HSPA5, BAD, ATF4, ATF5

Column: DataSheet2.pdf-1-IP3R
Genes (11): VDAC1, EIF2AK3, OPA1, TRAP1, LONP1, PINK1, MAP1LC3B, TFAM, MFN1, NRF1, MFN2
